Paper: PMC11102862
Gene lists read by software from the paper's tables and supplementary files (Rummagene). Names were converted to human gene symbols, whatever the organism studied; row order is not kept.

Column: 41594_2024_1250_MOESM3_ESM.xlsx-Raw_data-Gene; 41594_2024_1250_MOESM3_ESM.xlsx-Sorted_and_analysed-Protein
Genes (1175): AAR2, ABCE1, ABCF1, ABCF2, ABCF3, ACADVL, ACIN1, ACLY, ACSL1, ACSL3, ACSL4, ACTL6A, ACTN4, ACTR1A, ACTR8, ADAR, ADNP, AFG2A, AFG2B, AHCTF1, AHSA1, AKAP8, AKAP8L, ALDH18A1, ALDOA, ALYREF, AMOT, ANAPC7, ANKHD1, ANKRD11, ANLN, ANXA11, ANXA5, ANXA6, AP1B1, AP2A1, AP3B1, AP3D1, AP3S1, API5, AQR, ARCN1, ARF4, ARF5, ARF6, ARFGAP1, ARFGAP2, ARFGAP3, ARGLU1, ARHGAP8, ARHGEF2, ARID1A, ARID2, ARID3A, ARID3B, ARL1, ARL6IP4, ARL8A, ARPC2, ASH2L, ASNS, ATAD5, ATG3, ATP2A2, ATP5F1A, BAG2, BAG6, BAIAP2L1, BAZ1A, BCAP31, BCAS2, BCLAF1, BCOR, BOD1L1, BPNT1, BPTF, BRCA1, BRD2, BSDC1, BTF3, BUB3, BYSL, C19orf47, CABIN1, CACYBP, CAD, CALR, CAND1, CANX, CAP1, CAPN1, CAPN2, CAPNS1, CAPZA1, CARM1, CASZ1, CBS, CC2D1A, CCAR1, CCAR2, CCDC12, CCDC97, CCNK, CCT2, CCT3, CCT4, CCT5, CCT6A, CCT7, CCT8, CD2BP2, CDC16, CDC23, CDC27, CDC37, CDC40, CDC42, CDC5L, CDC7, CDC73, CDK1, CDK11B, CDK12, CELF1, CELF2, CENPI, CEP170, CFL1, CGGBP1, CHD1L, CHD4, CHD7, CHD8, CHD9, CHEK1, CHERP, CHORDC1, CHTF18, CIZ1, CKAP2, CKAP5, CKB, CKMT1B, CLASP1, CLASP2, CLINT1, CLTC, CMTR1, CNN3, CNOT1, CNOT10, CNOT11, CNOT2, CNOT9, CNP, COIL, COPA, COPB1, COPB2, COPG1, COPG2, COPZ1, COQ8A, CORO1C, CPSF1, CPSF2, CPSF3, CPSF6, CPSF7, CPT2, CPVL, CRNKL1, CSE1L, CSNK1E, CSNK2A1, CSNK2A2, CSNK2B, CSTF1, CSTF3, CTBP1, CTBP2, CTNNBL1, CTNND1, CTPS1, CTSB, CTTN, CUL1, CUL4B, CUX1, CWC22, DACH1, DARS1, DARS2, DAZAP1, DBT, DCAF7, DDB1, DDHD1, DDOST, DDX1, DDX17, DDX19A, DDX20, DDX21, DDX23, DDX39A, DDX39B, DDX3X, DDX41, DDX42, DDX46, DDX5, DDX52, DDX6, DEK, DERA, DHX15, DHX16, DHX29, DHX35, DHX36, DHX38, DHX8, DHX9, DIAPH1, DIAPH3, DIDO1, DIS3, DKC1, DLAT, DLD, DLST, DMAP1, DNAJA1, DNAJA2, DNAJB1, DNAJB11, DNAJC10, DNAJC7, DNAJC8, DNM1L, DNM2, DNMT1, DOCK7, DPF2, DPM1, DR1, DTYMK, DYNC1H1, DYNC1I2, DYNC2H1, EAPP, EDC4, EEF1B2, EEF1D, EEF1G, EEF2, EFTUD2, EHD4, EHMT1, EIF2AK2, EIF2B4, EIF2S1, EIF2S3, EIF3A, EIF3B, EIF3D, EIF3E, EIF3F, EIF3G, EIF3H, EIF3I, EIF3K, EIF3L, EIF3M, EIF4A1, EIF4A2, EIF4A3, EIF4B, EIF4E2, EIF4ENIF1, EIF4G1, EIF4G2, ELAVL1, ELF2, ELOC, ELP1, ENAH, ENO1, ENY2, EPB41L2, EPC2, EPHX1, EPRS1, ERCC6L, ERH, ERLIN2, ERP29, ESYT1, ETF1, ETFA, ETFB, EWSR1, EXO1, EXOC2, EXOC3, EXOC4, EXOC5, EXOSC10, EZR, FAM114A2, FANCD2, FANCI, FARSA, FASN, FASTKD4, FBL, FEN1, FHOD1, FIP1L1, FKBP1A, FKBP4, FLNA, FNBP4, FOXC1, FOXK1, FOXK2, FOXP4, FUBP1, FUBP3, FUS, GAK, GANAB, GAPDH, GATAD2B, GCAT, GCC2, GCFC2, GCN1, GDI2, GEMIN4, GEMIN5, GET3, GET4, GIGYF2, GLYR1, GMPS, GNAS, GOLGB1, GORASP2, GPATCH1, GPATCH11, GPATCH8, GRB10, GSPT1, GSTP1, GTF2F2, GTF2I, GTF3C1, GTF3C2, GTF3C3, GTF3C4, GTF3C5, GTPBP1, H4C16, HADHA, HADHB, HBS1L, HCFC1, HDAC1, HDAC2, HDLBP, HELLS, HIRA, HK1, HLTF, HMGB1, HMGB2, HMGB3, HMGN2, HNRNPA0, HNRNPA1, HNRNPA2B1, HNRNPA3, HNRNPAB, HNRNPC, HNRNPD, HNRNPDL, HNRNPF, HNRNPH1, HNRNPH2, HNRNPH3, HNRNPK, HNRNPL, HNRNPM, HNRNPR, HNRNPU, HNRNPUL1, HNRNPUL2, HOXB9, HP1BP3, HSD17B4, HSP90AA1, HSP90AB1, HSP90B1, HSPA2, HSPA5, HSPA8, HSPA9, HSPD1, HSPH1, HTATSF1, HUWE1, IARS1, IDH3A, IGF2BP1, IGF2BP2, IK, ILF2, ILF3, ILK, ILKAP, IMPDH2, INTS1, INTS12, INTS3, INTS5, IPO5, IQGAP1, IRF2BP1, IRS4, ISY1, KAT2A, KAT2B, KDM1A, KDM3B, KHDRBS1, KHSRP, KIF11, KIF18B, KIF20A, KIF20B, KIF22, KIF23, KIF2A, KIF2C, KIF4A, KIF5B, KIFC1, KLC1, KMT2A, KPNA1, KPNA2, KPNA3, KPNA4, KPNB1, KRT10, KRT14, KRT16, KRT17, KRT5, KRT9, L2HGDH, L3MBTL3, LARP1, LARP4B, LARP7, LARS1, LAS1L, LDHA, LDHB, LMAN1, LMAN2, LMNB1, LRPPRC, LRRC1, LRRC40, LRRC57, LRRC59, LRWD1, LSM2, LSM3, LSM4, LSM6, LSM7, LSM8, LUC7L, LUC7L2, LUC7L3, MAD1L1, MAD2L1, MAGED2, MAP1B, MAP2K1, MAP4, MAP7, MAP7D2, MAP7D3, MARCKS, MARS1, MATR3, MAZ, MCM2, MCM3, MCM4, MCM7, MCRS1, MDC1, MDH1, MDN1, MED15, MED17, MED4, MEN1, MFAP1, MICU1, MICU2, MIEF1, MKI67, MLH1, MLX, MRPS27, MSH2, MSH3, MSH6, MSI1, MSI2, MSN, MTA1, MTA2, MTHFD1, MTREX, MYBBP1A, MYBL2, MYEF2, MYH10, MYH9, NACA, NACC1, NAMPT, NAP1L1, NASP, NCAPD3, NCAPG, NCAPH, NCBP1, NCBP2, NCOR1, NEFM, NEK4, NELFB, NELFCD, NFIC, NFRKB, NIPSNAP1, NKRF, NOC4L, NOL9, NOLC1, NOM1, NONO, NOP56, NOP58, NPM1, NR2F1, NR2F2, NR2F6, NSD3, NSF, NSUN5, NTPCR, NUBP2, NUCLEOLIN, NUDC, NUDT21, NUMA1, NUP107, NUP133, NUP153, NUP155, NUP160, NUP214, NUP54, NUP58, NUP62, NUP88, NUP98, NUSAP1, OAT, OGDH, OGFR, OGT, ORC2, ORC3, ORC4, ORC5, ORC6, OXSR1, P4HA1, P4HB, PABPC1, PABPC4, PABPN1, PAICS, PARP1, PATL1, PATZ1, PAXBP1, PBRM1, PCBP1, PCBP2, PCNA, PCNP, PCYT1A, PDCD4, PDCD6, PDCD6IP, PDCD7, PDE12, PDHA1, PDHB, PDHX, PDIA3, PDIA6, PDS5A, PDXDC1, PELP1, PFKFB3, PFKL, PFKM, PFKP, PFN1, PGK1, PGRMC1, PHC2, PHF3, PHF5A, PHF6, PHF8, PHGDH, PIAS1, PIAS2, PICALM, PKM, PKN2, PKN3, PLEC, PLIN3, PLRG1, PLS3, PMVK, PNN, PNO1, POLD1, POLDIP3, POLE3, POLR2B, POU2F1, PPIA, PPIB, PPIE, PPIH, PPIL1, PPP1CA, PPP1CB, PPP1R10, PPP2R1A, PPT1, PPWD1, PQBP1, PRCC, PRDX1, PRDX2, PRKAG1, PRKCD, PRKDC, PRKRIP1, PRP4K, PRPF19, PRPF3, PRPF31, PRPF38B, PRPF4, PRPF40A, PRPF6, PRPF8, PRR12, PRRC1, PSIP1, PSMB1, PSMC1, PSMC2, PSMC3, PSMC4, PSMC5, PSMC6, PSMD1, PSMD11, PSMD12, PSMD13, PSMD2, PSMD3, PSME3, PSPC1, PTBP1, PTBP2, PTBP3, PTGES2, PTPN13, PTPN9, PUF60, PUM1, PURA, PYCR1, PYCR2, QARS1, QKI, QSER1, RAB10, RAB12, RAB13, RAB14, RAB18, RAB1A, RAB21, RAB2A, RAB35, RAB4A, RAB5A, RAB5B, RAB5C, RAB6A, RAB7A, RAB8A, RACGAP1, RACK1, RAD17, RAD50, RAD51C, RAE1, RALA, RALGAPB, RALY, RAN, RANBP2, RANGAP1, RARS1, RAVER1, RAVER2, RBBP4, RBBP5, RBBP7, RBFOX2, RBM10, RBM12, RBM14, RBM15, RBM15B, RBM17, RBM22, RBM25, RBM26, RBM27, RBM39, RBM4, RBM42, RBM5, RBM8A, RBMX, RCC1, RCC2, RCN1, RCOR1, RECQL, RFC1, RFC2, RFC3, RFC4, RFC5, RFX5, RIF1, RNF2, RNF20, RNF40, RNGTT, RNPC3, RO60, RPA1, RPA2, RPL10A, RPL11, RPL12, RPL13, RPL14, RPL17, RPL18, RPL19, RPL21, RPL22, RPL22L1, RPL23, RPL24, RPL27, RPL3, RPL30, RPL31, RPL35A, RPL37A, RPL38, RPL4, RPL5, RPL6, RPL7, RPL8, RPLP0, RPLP2, RPN1, RPRD1A, RPRD2, RPS10, RPS11, RPS12, RPS13, RPS14, RPS15, RPS15A, RPS16, RPS17, RPS18, RPS19, RPS2, RPS20, RPS21, RPS23, RPS24, RPS25, RPS28, RPS29, RPS3, RPS3A, RPS4X, RPS5, RPS6, RPS7, RPS8, RPS9, RPSA, RRM2, RRP1B, RRP9, RSRC2, RTCB, RTN4, RUVBL1, RUVBL2, S100A8, SAFB, SAFB2, SALL1, SALL2, SAMD1, SAMD4B, SAMHD1, SAP18, SAR1A, SAR1B, SARNP, SARS1, SART1, SART3, SCAF4, SCAF8, SCFD1, SCML2, SCRIB, SCYL1, SCYL2, SDE2, SEC23A, SEC23B, SEPTIN2, SEPTIN7, SEPTIN9, SERBP1, SF1, SF3A1, SF3A2, SF3A3, SF3B1, SF3B2, SF3B3, SF3B4, SF3B5, SF3B6, SFPQ, SH3BP1, SH3GL1, SH3GLB1, SHOC2, SIMC1, SIN3A, SIX1, SIX4, SKIC8, SKP1, SLU7, SMAD5, SMARCA1, SMARCA4, SMARCA5, SMARCAD1, SMARCC1, SMARCC2, SMARCD2, SMARCE1, SMC1A, SMC2, SMC3, SMC4, SMCHD1, SMN2, SMNDC1, SMU1, SNCA, SND1, SNRNP200, SNRNP27, SNRNP35, SNRNP40, SNRNP48, SNRNP70, SNRPA, SNRPA1, SNRPB2, SNRPC, SNRPD1, SNRPD2, SNRPD3, SNRPE, SNRPF, SNU13, SNW1, SNX2, SNX5, SNX6, SON, SP1, SP2, SPART, SPEN, SPTAN1, SPTBN1, SRBD1, SRCAP, SRP14, SRP54, SRP68, SRP72, SRP9, SRPK1, SRRM1, SRRM2, SRRT, SRSF1, SRSF10, SRSF11, SRSF2, SRSF3, SRSF5, SRSF6, SRSF7, SRSF9, SSB, SSBP1, STAG2, STAU1, STIP1, STRAP, STRBP, SUB1, SUGP2, SUGT1, SUPT16H, SUPT20H, SUPT6H, SYAP1, SYMPK, SYNCRIP, TAF15, TAF4, TAF5L, TAF6, TAGLN2, TARDBP, TASOR, TBC1D15, TBK1, TBX3, TCEA1, TCERG1, TCOF1, TCP1, TEX10, TFAM, TFB1M, TFCP2, TFG, TFIP11, TGS1, THAP11, THOC1, THOC2, THOC5, THOC6, THRAP3, TIA1, TIAL1, TIMM44, TKT, TLN1, TM9SF3, TMED10, TMED2, TMED9, TMPO, TNPO1, TOE1, TOP1, TOP2A, TOP2B, TOX4, TP53, TP53BP1, TPD52, TPD52L2, TPI1, TPP1, TRA2A, TRA2B, TRAP1, TRIM21, TRIM25, TRIM28, TRIM32, TRIP11, TRIP12, TRIP13, TRIR, TRRAP, TSLIG3B, TSN, TSSC4, TTC1, TTC33, TTF2, TTK, TUBA1C, TUBB, TUBB3, TUBB4A, TUBB6, TUBB8, TUBG1, TUBGCP2, TUFM, TXN, TXNL4A, U2AF1, U2AF2, U2SURP, UBA1, UBA5, UBAP2L, UBE2M, UBL4A, UBLCP1, UBN2, UBP1, UBQLN1, UBQLN2, UBQLN4, UBTF, UBXN7, UCHL5, UCK2, UIMC1, UMPS, UPF1, USF1, USO1, USP1, USP22, USP39, USP7, UTP15, UTRN, VAPA, VAT1, VCL, VCP, VEZF1, VIM, VIRMA, VPS13A, VPS13C, VPS50, VPS53, VPS72, VRK1, WAC, WBP11, WDR18, WDR33, WDR36, WDR48, WDR5, WDR82, WDR83, WIZ, WTAP, XAB2, XPO1, XPO5, XRCC5, XRCC6, XRN1, XRN2, YARS1, YBX1, YEATS2, YEATS4, YIPF5, YKT6, YLPM1, YTHDC2, YTHDF2, YTHDF3, YWHAE, YWHAG, YWHAH, YWHAZ, YY1, ZBED4, ZBTB10, ZBTB21, ZBTB33, ZBTB40, ZC3H11A, ZC3H14, ZC3H18, ZC3HAV1, ZCCHC8, ZEB2, ZFHX4, ZFP64, ZFR, ZFYVE1, ZGPAT, ZKSCAN8, ZMAT2, ZMYM4, ZNF207, ZNF24, ZNF281, ZNF326, ZNF512B, ZNF516, ZNF536, ZNF629, ZNF638, ZNF664, ZNF768, ZNHIT6, ZRANB2, ZZZ3
